Source: Rummagene, which extracts columns of genes from supplementary tables. Genes are given as human symbols even where the study used another organism, and not in the table's order.

Genes (63): TMPO, TMOD3, TOP2A, ARPC4, PABPC1, DDX21, MYO1C, MYO1G, MPI, GLS, CTNNA1, LGALS3, ERH, NIT2, RPL15, BLMH, RAD23A, ATP6V1B2, FLNA, EEF1G, ILF2, EEF2, LTA4H, RPN1, PSMD7, ATP5PB, CCT4, TUBB3, STIP1, NDUFS2, SPTBN1, RAD23B, FH, HPRT1, PLEC, NONO, NUP210, CAPN1, PDCD6IP, GOT2, SYNCRIP, APEH, DDX50, HDGF, VCP, SRRM2, PRPF8, SCAF11, ISOC1, ARHGEF18, SYTL3, UBE2L3, DEK, MTHFD1, EFHD2, SLC25A6, NAA15, CANX, DDOST, PPA2, HSPA8, DNAJC13, AHSA1
Column: v1.xml-Table_2-Protein

Genes (124): MTHFD1, TUBB3, EFHD2, AHCY, BIRC5, KIF21A, DSC3, NANP, ZNF280B, NUP210L, FHL2, MYO1G, GRK5, ITM2B, ATXN10, SLC17A6, FLNB, TTF1, RER1, KIF1A, SLC25A6, ACER3, MYO1C, LPP, TOP2A, CDC42, TCP1, PCDHB5, CP, UBE2D2, UBAP2, PABPC1, ADIPOR2, DIAPH1, UBE2D1, PTPRS, DHX40, ANXA7, NIT2, RHOC, CGAS, C1D, HLA-C, SNRNP200, DEK, CAND1, JUP, PURB, UPP1, LIPC, SMARCA5, ROR2, NDUFB9, CTNNA1, PACS2, UBE2L3, NACA, ENO1, EZR, CARD8, DDX50, NT5C, ZNF280A, ADAR, CPA4, ZNF581, DHRS4, TPMT, SF3B4, ARHGEF1, NOTCH1, SORBS2, CNOT8, ACTB, HSPA4L, CCND1, BNIP2, ING1, CNOT7, ITGB4, PIK3C2B, UBP1, IFI16, MOB4, MED13, CCT6A, PSMC4, OTUB1, RYR1, UBE2E1, GPNMB, SMOC1, SPTBN1, HSPA8, DDOST, ALB, B4GALT6, NSA2, SMARCA2, METAP2, DSN1, SMURF2, ATP6V1B2, ING5, GAPDH, NPRL2, GLCCI1, AATF, CTPS1, GRHL1, USP11, BACH1, MEN1, UBE2V2, SMARCE1, HNRNPK, CDADC1, SORCS3, FMNL3, DHX38, HNRNPD, RPL15, NME2, FAR1
Column: v1.xml-Table_3-Gene

Paper: PMC4920078
